Source: Rummagene, which extracts columns of genes from supplementary tables. Genes are given as human symbols even where the study used another organism, and not in the table's order.

Genes (6): TRPV1, TRPA1, BAX, BAD, P2RX3, TRPV4
Column: ijms-24-00820.nxml--Bladder_Protein
Caption: **Table 2**  The sensory, inflammatory, and pro-apoptotic protein expression levels in the urothelium of patients with interstitial cystitis/bladder pain syndrome and controlsTRPV1TRPV4TRPA1P2X3H-1Sigma-1P38TryptaseCaspase3BAXBAD

Paper: PMC9821243
